Paper: PMC3636213 (part 2 of 2)
Gene lists read by software from the paper's tables and supplementary files (Rummagene). Names were converted to human gene symbols, whatever the organism studied; row order is not kept.

Column: pgen.1003459.s009.xlsx-RA-up-genes
Caption: due to the changes in SNF5 levels and RA treatment and performed GO analysis (**Table S3**)  The GO analysis and gene list upon RA treatment.(XLSX)  Click here for additional data file
Genes (1150): A2ML1, A4GALT, AARS1, ACACA, ACAT2, ACBD7, ACIN1, ACLY, ACOT7, ACTB, ACTN3, ACY1, ADA, ADAMTS9, ADGRL1, ADNP2, AEBP1, AEBP2, AEN, AGRN, AHCY, AIF1L, ALDH16A1, ALDH1A3, ALDH1B1, ALDOC, ALOX15B, ALPL, AMOT, AMY1A, ANKRD35, ANLN, ANOS1, AP1S2, AP2B1, APCDD1L, APEH, APIP, APOC1, APOO, APRT, ARAP3, ARF5, ARHGAP19, ARHGAP22, ARHGAP33, ARHGEF10, ARL2, ARPC4, ARRB1, ARSL, AS3MT, ASCL1, ASF1B, ASH2L, ASIC2, ASMTL, ASPM, ASRGL1, ATAD2, ATG4C, ATIC, ATP23, ATP5F1D, ATP5MC1, ATP5MC3, AURKA, AURKB, BAIAP2L1, BANF1, BARD1, BCL11B, BCL2L12, BEND3, BIRC5, BLM, BOP1, BRD3, BRIX1, BTK, BUB1, BUB1B, BYSL, BZW2, C1QBP, C1QL4, CACHD1, CAD, CAMKV, CASC3, CAVIN1, CBLN1, CCDC12, CCDC28B, CCNA1, CCNA2, CCNB1, CCNB1IP1, CCNB2, CCND1, CCNE1, CCNF, CCT2, CCT3, CCT5, CD19, CD24, CD2AP, CD320, CD83, CD9, CDC123, CDC20, CDC25A, CDC25B, CDC25C, CDC45, CDC6, CDC7, CDCA2, CDCA3, CDCA4, CDCA5, CDCA7, CDCA8, CDH1, CDH3, CDK2AP1, CDKN3, CDT1, CEBPZ, CELSR3, CEMIP2, CENPA, CENPE, CENPF, CENPI, CENPK, CENPM, CENPN, CENPU, CENPV, CEP55, CEP78, CES3, CETN3, CHAF1A, CHAF1B, CHCHD4, CHD7, CHEK1, CHEK2, CHERP, CHN1, CHST13, CHST4, CHST8, CHTF18, CIAO2A, CIAPIN1, CIB2, CKAP2L, CKB, CKMT1A, CKMT1B, CKS1B, CKS2, CLCNKA, CLCNKB, CLDN10, CLDN6, CLNS1A, CNFN, CNIH2, CNOT3, COCH, COL26A1, COL9A1, COQ2, COX17, CPM, CRMP1, CRYBA4, CRYBB1, CSE1L, CSRP2, CTCF, CTCFL, CTNNAL1, CTPS1, CTSC, CTSV, CUTC, CYB5A, CYP2S1, CYYR1, DAZAP1, DBNDD1, DCTPP1, DDIT4L, DDT, DDX21, DDX25, DDX28, DEK, DENND1A, DEPDC1, DEPDC1B, DHCR24, DHRS2, DHTKD1, DHX33, DIAPH1, DIAPH2, DIAPH3, DKC1, DLG4, DLGAP5, DMKN, DNAJB6, DNMT3B, DNMT3L, DPPA2, DPPA3, DPPA4, DPYSL2, DPYSL3, DSCC1, DTL, DUS2, DUS3L, DUSP5, DUT, E2F2, E2F3, EBP, EBPL, ECEL1, ECPAS, ECT2, EEIG2, EFNB1, EFTUD2, EIF1AX, EIF2S2, EIF3B, EIF4B, EIF4G1, ELAC2, EME1, EMG1, ENAH, ENPP1, ENSA, ENY2, EPCAM, EPHA1, EPHA4, EPHB4, EPHX3, ERBB2, ERCC6L, ESPL1, ETNK2, ETV4, ETV5, EXO1, EXOSC3, EXOSC4, EXOSC5, EXOSC7, EXOSC9, EXTL3, EYA3, EZR, F11R, FABP6, FABP7, FAM24B, FANCD2, FAR1, FASN, FASTKD4, FBL, FBLN1, FBN3, FBXO45, FBXO46, FBXO5, FDFT1, FEN1, FEZ1, FGD4, FGF2, FGFR4, FHL2, FILIP1, FKBP1A, FKBP1B, FLNB, FLVCR1, FOS, FOXA3, FOXB2, FOXM1, FOXN3, FRAT2, FST, FUBP1, FZD5, G3BP2, GABRA5, GABRB3, GAL, GART, GBGT1, GCGR, GDF3, GDI2, GEMIN4, GEMIN6, GFPT2, GINS2, GINS3, GINS4, GJA1, GLB1L3, GLDC, GLI2, GLIPR1L1, GLO1, GLUD1, GLYR1, GMNN, GNG4, GNL3, GOT2, GPATCH4, GPC2, GPC4, GPM6B, GPR3, GPX1, GRAMD1A, GRB14, GRPR, GRWD1, GSS, GSTP1, GSTT1, GTF2E1, GTF3C1, GTF3C5, GTSE1, H1-10, H1-2, H2AC17, H2AC18, H2AC19, H2AC20, H2AC6, H2AX, H2AZ1, H2BC11, H2BC12, H2BC17, H3-3B, H3C15, H4C11, H4C12, H4C14, H4C15, H4C3, HAS3, HASPIN, HAUS1, HAUS7, HAUS8, HBQ1, HDGF, HELLS, HES6, HESX1, HHLA1, HHLA2, HJURP, HLA-DOA, HMGA1, HMGB2, HMGB3, HMGCR, HMGCS1, HMGN2, HMMR, HNRNPA1, HNRNPA3, HNRNPAB, HNRNPC, HNRNPD, HNRNPF, HNRNPL, HNRNPM, HNRNPUL1, HSD17B6, HSP90AB1, HSPA8, HYAL1, HYAL2, ICA1L, IDI1, IER3, IFITM1, IFITM2, IFITM3, IFRD2, IGDCC3, IGFBP4, IGFBP7, IGFLR1, IL4R, ILF3, IMPA2, IMPDH2, INCENP, INPP5B, IPO4, IPO7, IQGAP2, ITGB3BP, ITLN2, ITM2A, ITPK1, ITPR3, IVD, JADE1, JADE2, JARID2, JAZF1, JPT1, KCNG3, KCNK1, KCNK12, KCNMB4, KCNQ2, KCNS1, KHSRP, KIAA1217, KIF11, KIF14, KIF15, KIF20A, KIF20B, KIF22, KIF23, KIF2C, KIF3C, KIF4A, KIFC1, KLF4, KLRG2, KNG1, KNTC1, KPNA2, KYAT1, L1TD1, LAGE3, LAMC3, LARP4B, LARS2, LDB2, LDLR, LDLRAP1, LGALS1, LGR4, LHFPL4, LHX6, LIG1, LIMA1, LIN28A, LITAF, LMNB1, LMNB2, LPAR6, LRAT, LRIG1, LRP4, LRP8, LRR1, LSM4, LSM7, LY6E, LYAR, LYN, LYPLA2, LYRM4, MAD2L1, MAF1, MAGOHB, MAK16, MAN1C1, MAP1LC3A, MAP4K1, MAPKAPK5, MARCKSL1, MARVELD2, MASTL, MAT2A, MATK, MBD2, MBOAT7, MBP, MCL1, MCM10, MCM2, MCM3, MCM4, MCM5, MCM6, MCM7, MCU, MDN1, ME2, MED14, MED22, MED30, MELK, METTL1, METTL16, MEX3A, MEX3D, MICB, MID1, MIDN, MIF, MKI67, MKRN1, MLEC, MMACHC, MMD, MMP24, MMP25, MMP9, MND1, MOB4, MPP2, MPRIP, MRM3, MRPL11, MRPL12, MRPL17, MRPL18, MRPL2, MRPL20, MRPL32, MRPL49, MRPS17, MRPS2, MRS2, MSH6, MSRB1, MTA1, MTA3, MTF2, MTHFD1, MTHFS, MTMR12, MYB, MYBBP1A, MYC, MYCN, MYH10, MYLIP, MYO18A, MYO1B, NAA15, NAA38, NAE1, NANOG, NARS2, NASP, NAV1, NCAPD2, NCAPD3, NCAPG, NCBP2, NDC1, NDC80, NDUFV2, NEK2, NEK6, NFE2L3, NHERF1, NIP7, NIPSNAP1, NLGN4X, NLN, NLRP12, NLRP2, NLRP4, NLRP7, NMB, NME1, NME4, NMRK2, NNAT, NOC2L, NOCT, NOL11, NOLC1, NOP16, NOP56, NPM3, NPTX2, NPW, NR2C2AP, NR5A2, NRIP3, NSG1, NSMF, NT5C, NT5DC2, NTHL1, NTS, NUCKS1, NUCLEOLIN, NUDT1, NUDT21, NUF2, NUP153, NUP160, NUP205, NUP35, NUP37, NUP54, NUP62, NUP85, NUP93, NUSAP1, NXN, OAT, OAZ2, OBI1, OC90, OGDH, OIP5, OLFML3, ORC1, ORC2, OSBPL10, OTX2, OXCT2, PA2G4, PABPN1, PACSIN1, PAICS, PAK1, PAK1IP1, PAM16, PARN, PARP1, PASK, PBK, PCED1B, PCGF2, PCLAF, PCNA, PCOLCE2, PCSK9, PDCD2L, PDE4B, PDE9A, PDPN, PDSS1, PDZD4, PELI1, PELP1, PFAS, PFKP, PGA3, PGA5, PGAM1, PGAM4, PHACTR1, PHB2, PHC1, PHF20, PHF5A, PHLDA1, PIF1, PIH1D1, PIM2, PIMREG, PISD, PITPNC1, PKIB, PKMYT1, PLA2G3, PLEKHG4, PLEKHO2, PLK1, PLK4, PLP1, PLPPR3, PLS3, PMAIP1, PMEL, PMF1, POC1A, PODXL, PODXL2, POLA1, POLA2, POLD1, POLD2, POLE, POLE2, POLQ, POLR2D, POLR2F, POLR2H, POLR3G, POLR3K, POLRMT, POP1, POTEF, POU2F1, POU5F1, POU5F1B, PPAN, PPARGC1B, PPAT, PPIA, PPIF, PPIH, PPIL1, PPM1H, PPP1R10, PPP1R14B, PPP2R2A, PPP2R2B, PPP6R3, PPRC1, PRAG1, PRC1, PRDM14, PRELID1, PREX1, PRICKLE1, PRIM1, PRIM2, PRKAR1B, PRKCA, PRKCD, PRKDC, PRKX, PRMT1, PRMT7, PROCR, PRODH, PROK2, PROM1, PRPS1, PRPS2, PRR11, PRR13, PRRC2A, PRRX2, PRSS8, PSMA2, PSMC3IP, PSME3, PSPC1, PSRC1, PTBP2, PTBP3, PTMA, PTPN2, PTPRF, PTPRZ1, PTTG1, PUF60, PWWP2A, PYCARD, PYCR2, PYGO2, PYM1, QPCT, QSOX1, RAB15, RAB25, RAC1, RACGAP1, RAD1, RAD51AP1, RAD54L, RAN, RANBP1, RANGAP1, RAP1GAP2, RASD1, RASL10A, RASL11B, RASL12, RBM12, RBM38, RBMX, RBPJ, RBPMS2, RCC2, RCHY1, RECQL4, REEP6, RERE, RET, RFC3, RFC4, RFWD3, RGMA, RGS2, RHCE, RHD, RHEBL1, RHOT2, RHPN2, RIDA, RIMKLB, RMI1, RNASEH2A, RNF138, RNF26, RNF44, RNPS1, RPA2, RPA3, RPL13A, RPL23A, RPL28, RPL29, RPL34, RPL36A, RPL39L, RPL8, RPP25, RPRD1A, RPS15, RPS21, RPS24, RPS26, RPUSD2, RRAS, RRM1, RRM2, RRP12, RRP1B, RRP7A, RRP9, RRS1, RTKN, RTN4IP1, RTP1, RUMY1, RUMY2, RUMY4, RUVBL1, RUVBL2, SAAL1, SACK1D, SACK1H, SALL2, SALL4, SAT1, SCAF4, SCAMP5, SCD, SCG3, SCGB3A2, SCNN1A, SDHC, SEH1L, SELENON, SELENOW, SEMA4A, SEMA6A, SEPHS1, SERBP1, SERPINH1, SET, SF3A3, SFRP2, SGO1, SGO2, SGTA, SH2D5, SH3BP1, SH3GL3, SH3PXD2A, SH3PXD2B, SHPK, SINHCAF, SIRT1, SIVA1, SKA1, SKP2, SLC16A10, SLC16A3, SLC19A1, SLC1A3, SLC25A1, SLC25A10, SLC25A11, SLC25A19, SLC25A22, SLC29A1, SLC29A2, SLC2A14, SLC2A3, SLC35G1, SLC39A10, SLC4A11, SLC4A7, SLC5A6, SLC66A3, SLC7A8, SLC8A2, SMARCAD1, SMARCC1, SMARCD2, SMPDL3B, SMS, SNCA, SNRNP40, SNRNP48, SNRPA, SNRPA1, SNRPB, SNRPC, SNRPD1, SNRPF, SNRPG, SNRPN, SNX5, SORBS2, SOX18, SOX2, SOX21, SOX8, SPAG5, SPC24, SPC25, SPOCK1, SPRED1, SPRED2, SPRY2, SPRY4, SPSB2, SPTBN1, SQLE, SRC, SRGAP2, SRM, SRPK1, SRRT, SRSF1, SRSF2, SRSF3, SRSF7, SS18L2, ST6GAL1, ST6GALNAC6, STAT3, STIL, STIP1, STK35, STK38L, STMN1, STMN2, STMN3, STOM, SUPT6H, SURF6, SUSD2, SYNCRIP, SYNE2, SYT13, SYT6, TACC2, TACC3, TAF12, TAFA4, TBC1D14, TBC1D23, TBC1D8, TBCC, TBCD, TCEAL2, TCF3, TCF7L1, TCL1B, TCP1, TEAD2, TENT5B, TERF1, TESC, TESMIN, TET1, TEX10, TFAP2A, TFAP2C, THBS2, THOC6, THOP1, THRAP3, THY1, TIMELESS, TIMM10, TIMM8A, TIMP4, TIPIN, TK1, TLCD1, TLE1, TLE2, TLE6, TM4SF18, TMEM141, TMEM14A, TMEM158, TMEM177, TMSB15A, TMT1A, TNFRSF21, TNFRSF8, TNMD, TNNT1, TNPO3, TOMM22, TOP2A, TOX, TOX3, TPD52, TPM2, TPX2, TRAF2, TRAF7, TRAPPC6A, TRIB1, TRIM22, TRIM26, TRIM28, TRIM6, TRIM71, TRIML2, TRIP13, TRMT5, TRNP1, TROAP, TTI1, TTK, TTLL12, TUBB2A, TUBB2B, TUBB3, TUBB4B, TUBB6, TUBG1, TYMS, UBA1, UBA52, UBAC1, UBAP2, UBE2C, UBE2O, UBE2T, UBE4B, UBL5, UCK2, UCP2, UGP2, UHRF1, UNC119B, UNC5A, UNG, UPF1, UQCR11, UQCRH, URB2, USP10, USP44, USP7, UTF1, VAMP8, VASH2, VAT1L, VAV1, VCL, VDAC1, VENTX, VOPP1, VPS18, VPS37B, VRK1, WBP11, WDR12, WDR43, WDR45B, WDR55, WDR62, WDR77, WEE1, WNK2, XRCC3, XRCC5, XRCC6, XRN2, YARS2, YBX2, YEATS2, YEATS4, YTHDF2, YWHAH, ZBTB9, ZCCHC12, ZDHHC19, ZFP42, ZFPM2, ZIC2, ZIC3, ZIK1, ZMYM1, ZMYND8, ZNF143, ZNF215, ZNF217, ZNF273, ZNF296, ZNF444, ZNF462, ZNF581, ZNF589, ZNF614, ZNF648, ZNF680, ZNF721, ZNF787, ZNF845, ZNRD2, ZSCAN10, ZWILCH, ZWINT, ZXDB

Column: pgen.1003459.s011.xlsx-lose_in_SNF5oe-UCSC_REFGENE_NAME
Caption: in SNF5 levels and RA treatment and performed GO analysis (Table S3, S4 and **S5**)  The gene list of SNF5 level with RA treatment.(XLSX)  Click here for additional data file
Genes (154): ADAMTS17, ADARB2, AGBL4, ALB, ANKLE2, ANO3, ANOS1, ARHGEF12, ARL6IP5, ASPM, BASP1, BAZ1B, BCORL1, C3orf22, C3orf38, CA5A, CENPE, CGN, CHD7, CKAP4, CLEC11A, CLYBL, COL4A2, COLGALT2, CP, DAB1, DCPS, DDIT4, DEFA5, DEFB129, DIP2C, EFNB1, ELOVL5, ENPP7, EP400, EVPL, EXOC2, FAM171A1, FANCC, FARP1, FBXL7, FER, FGD4, FGF20, FOXA2, GABRB1, GALNT2, GOLGA3, GPC5, GPM6B, GRID2, HHIP, HK2, HOXA3, HS3ST3B1, HSD17B11, HTR5A, IGSF9B, INAFM1, INPP5E, IRX1, IVL, JAKMIP3, KCNC3, KCNMA1, KCTD13, KDM5B, KLK10, KRTAP4-1, LPCAT1, LPGAT1, LTBP2, LYRM9, MEIS1, MEST, MFHAS1, MGMT, MNAT1, MRGPRX1, MTUS2, MYH7, MYLK4, NAA35, NAALADL2, NDUFB8, NDUFV2, NFIB, NFIC, NID2, NPTX1, NUBP1, NXN, OBP2A, OR5H1, OR5V1, OSBP, PACS1, PAPOLA, PBX1, PCGF3, PDCD7, PFKP, PKD2L1, PLEKHF1, PLPPR1, PNPLA3, PPP1R10, PRSS27, PRXL2A, PTPRG, PXDN, RAB11FIP4, RHAG, RHOU, RNF20, ROBO3, RPP40, SAMD12, SHANK1, SIX3, SLC12A1, SLC16A12, SLC22A24, SLC8B1, SNRPG, SORCS2, SOX7, SPMIP7, SPON1, STC1, TAF1B, TBC1D22A, TBC1D23, TENT5C, TESPA1, TG, TMEM243, TNS3, TOLLIP, TOMM34, TRIM15, TRIM26, TRIM68, TRPM8, TSPAN5, UBR4, VWA3B, WDR27, WDR86, WFDC1, ZFYVE21, ZNF267, ZNF471, ZSCAN20

Column: pgen.1003459.s011.xlsx-lose_in_SNF5oeRA7-UCSC_REFGENE_NAME
Caption: in SNF5 levels and RA treatment and performed GO analysis (Table S3, S4 and **S5**)  The gene list of SNF5 level with RA treatment.(XLSX)  Click here for additional data file
Genes (239): ABHD6, ACE2, ADAM10, ADAMTS7, ADARB2, ANKRD1, AREL1, ARID2, ARID5B, ARR3, ARSF, ASAP1, ASPNAT, ASTE1, ATAD1, ATP13A4, ATP1A2, BFSP2, BTNL2, C1QTNF12, C3, C4orf36, CA5A, CACNA1B, CACNA2D3, CALML5, CARMIL1, CBFA2T3, CBY2, CCDC25, CCDC92, CDH10, CDH13, CDK2AP1, CEACAM18, CFAP299, CHD7, CHN2, CHRNA9, CISD1, CLN5, CLVS1, CMTM6, CNDP1, COA1, COL14A1, COL5A2, COPZ1, COX7A1, CPLX1, CPNE3, CRIM1, CRYGN, CSTF3, CTNND2, CTTNBP2, DAB1, DCHS2, DDAH1, DEFA4, DENND11, DENND3, DLG2, DLGAP2, DNAAF5, DNAH17, DNAJC15, DUSP18, DYNC2I1, ECHDC3, EDIL3, EFNA5, EIF4G3, ERICH1, ERMP1, ESYT2, FAM234A, FAM53A, FAM90A7, FANCA, FARP1, FHOD1, FNBP1, FOXO1, FSTL1, FTO, GAGE12J, GAK, GALNS, GALNT13, GALNT2, GATA4, GLT1D1, GNA12, GNB2, GNG7, GPR137C, GRIN2B, HCAR1, HCLS1, HFE, HID1, HLA-DPA1, HLA-DRB1, HRH1, IAH1, IGF1R, IKBKB, IL1RAPL2, INPP5A, IQGAP2, IQUB, ITPKB, KAT2B, KCNN2, KCNV2, KLKB1, KRCC1, KRT6C, LAPTM4B, LGALS3, LMTK2, LMTK3, LOC391322, LRRFIP1, LRRIQ4, LY96, LYZL4, MAFK, MC2R, MIPEP, MLXIP, MRFAP1, MTMR9, MUC13, MXRA5, NDUFA10, NECTIN3, NELFA, NHSL2, NKAP, NLGN1, NLRC3, NSRP1, OR1M1, OR52E4, OR5P3, OR6F1, OTUB2, PBX1, PCYT2, PDE7A, PDZRN3, PGAP1, PHC3, PHKA2, PLAC9, PPP2R3A, PRDM5, PRKD3, PRKG2, PRMT7, PROCR, PTDSS2, PTPN14, PTPN4, RAB12, RABGAP1L, RAD18, RAPGEFL1, RASA3, RAX, RFFL, RFX4, RIDA, RPH3AL, RPP21, RPS18, SARAF, SCAF1, SEC16A, SEMA6A, SLC17A4, SLC26A2, SLC9C1, SMYD1, SNTB1, SPINK7, SRSF6, ST18, STAMBPL1, STK24, STX6, SYCN, TAAR1, TAS2R3, TBC1D1, TBC1D22A, TBC1D9, TBCD, TCF7L1, TECPR2, TEX29, TFR2, TG, TM4SF4, TMEM132C, TMEM270, TNS3, TNXB, TOP3A, TRIM52, TSBP1, TSNARE1, TSPY4, TTLL5, UNC5D, UNC79, USF3, UVSSA, VAMP4, VGLL3, VGLL4, VSNL1, VSTM1, WDR37, XKR6, YTHDF3, ZBTB45, ZCCHC7, ZFR2, ZGLP1, ZHX2, ZMYM6, ZNF311, ZNF528, ZNF714, ZNF787, ZNF799
